Source: Rummagene, which extracts columns of genes from supplementary tables. Genes are given as human symbols even where the study used another organism, and not in the table's order.

Genes (6): AKT1, ARVCF, HSD17B4, SRD5A2, XRCC1, IL4
Column: 41391_2017_29_MOESM1_ESM.docx-0-Supplementary_Table_1_Nine_surrogate_SNPs_genotyped_in_the_UK_prostate_cancer_cohort_3
Caption: 500K BeadChip (Illumina, Inc.). Two SNPs failed genotyping in the Swedish cohort, rs228697 and rs**1**  Supplementary Material Marked

Genes (16): PER3, HSD17B4, LEPR, ARVCF, XRCC1, TNF, SRD5A2, CRY1, SEMA3F, IL4, MGMT, CXCL12, MSH2, AKT1, RNASEL, CYP1A1
Column: 41391_2017_29_MOESM1_ESM.docx-1-Supplementary_Table_2_Minor_allele_frequencies_for_the_22_SNPs_in_each_prostate_cancer_cohort_1; 41391_2017_29_MOESM1_ESM.docx-4-Supplementary_Table_5_Meta-analysis_results_of_22_SNPs_genotyped_in_six_prostate_cancer_cohorts_Finnish_cohort_is_excluded_1
Caption: 500K BeadChip (Illumina, Inc.). Two SNPs failed genotyping in the Swedish cohort, rs228697 and rs**1**  Supplementary Material Marked

Paper: PMC6026113
